Paper: PMC11420643
Source: Rummagene, which extracts columns of genes from supplementary tables. Genes are given as human symbols even where the study used another organism, and not in the table's order.

Column: Supplementary_Data2.xlsx-Table_S1-Table_SI_Genes_associated_with_lung_cancer_identified_by_weighted_gene_co-expression_network_analysis
Genes (21): ACTR3B, ALKBH3, COA3, COA4, COQ9, DDX10, DPY30, EBNA1BP2, ENTREP3, ERAL1, MED19, MRPS17, MTA3, NSDHL, POMT2, PPME1, PTPRN, RAC3, STOML2, VPS25, ZCCHC17

Column: Supplementary_Data3.xlsx-Table_S2-Table_SII_Differentially_expressed_genes_associated_with_lung_tumorigenesis
Genes (1882): A2ML1, ABCA12, ABCA4, ABCA8, ABCA9, ABCB1, ABCB6, ABCC3, ABCC8, ABCG2, ABHD11, ABI3BP, ABLIM3, ACAD8, ACADL, ACAN, ACE, ACE2, ACHE, ACKR2, ACKR4, ACSL5, ACSM2A, ACTBL2, ACVR1C, ACVRL1, ACY3, ADAM12, ADAM28, ADAM33, ADAM8, ADAMDEC1, ADAMTS1, ADAMTS12, ADAMTS14, ADAMTS16, ADAMTS8, ADAMTSL3, ADARB2, ADCY4, ADCYAP1R1, ADGRB3, ADGRF1, ADGRF4, ADGRG4, ADGRG6, ADGRL2, ADGRL3, ADH1B, ADH7, ADM2, ADORA2B, ADRA1A, ADRA1D, ADRB1, AFAP1L1, AFF2, AGER, AGR2, AGTR1, AK4, AK5, AKR1B10, AKR1B15, AKR1C1, AKR1C2, AKR1C3, AKR7A3, ALB, ALDH1A3, ALDH3A1, ALDH3B2, ALDOA, ALDOB, ALK, ALKAL1, ALKAL2, ALPK2, AMBP, AMN, AMTN, AMY1A, ANGPT2, ANGPT4, ANGPTL1, ANGPTL4, ANKRD1, ANKRD18A, ANKRD22, ANKRD34B, ANKRD36C, ANLN, ANO2, ANO9, ANOS1, AOC1, AOC3, AOX1, APCDD1L, APELA, APLN, APOBEC1, APOH, APOLD1, AQP3, AQP5, AQP6, ARC, ARHGAP11A, ARHGAP40, ARHGAP6, ARHGAP8, ARHGEF15, ARHGEF16, ARHGEF19, ARHGEF26, ARHGEF38, ARL14, ARSH, ARSL, ART3, ART4, ARTN, ARX, ASF1B, ASPA, ASPHD1, ASPM, ASS1, ASTN1, ATG9B, ATP10B, ATP1B1, ATP4A, ATP6V0A4, AUNIP, AURKA, AURKB, AVPR2, AZGP1, B3GALT1, B3GAT1, B3GNT3, B3GNT6, B4GALNT3, B4GALNT4, BAALC, BAAT, BAIAP2L1, BARX1, BARX2, BCAS4, BCAT1, BCHE, BCL11A, BCL2L15, BCL6B, BCO1, BDH1, BDNF, BEAN1, BECN2, BEX1, BICDL2, BIK, BIRC5, BLACAT1, BLK, BMAL2, BMP3, BMP6, BMP8A, BMX, BNIP5, BPIFA2, BPIFB2, BPIFB4, BPIFC, BRDT, BRIP1, BTNL9, BUB1, BUB1B, BUB1B-PAK6, BZW2, C10orf105, C10orf67, C10orf90, C11orf86, C13orf42, C1QL2, C1QTNF12, C1QTNF2, C1QTNF6, C1orf53, C20orf202, C2CD4A, C2CD4D, C5, C6orf141, C6orf58, C9orf153, CA10, CA12, CA13, CA3, CA4, CA9, CABYR, CACNA1B, CACNA1I, CACNA1S, CACNG7, CALB1, CALCRL, CALML3, CALML5, CALML6, CALN1, CAMK2B, CAMK2N1, CAMP, CAPN13, CAPN8, CAPNS2, CASP12, CASP5, CASS4, CATSPERB, CATSPERT, CAV1, CAV2, CAV3, CAVIN1, CAVIN2, CBLC, CBR1, CBR3, CCBE1, CCDC141, CCDC150, CCDC167, CCDC169, CCDC178, CCDC185, CCDC85A, CCK, CCL14, CCL19, CCL23, CCL7, CCM2L, CCN4, CCN5, CCN6, CCNA2, CCNB1, CCNB2, CCNE1, CCNE2, CCNF, CCNJL, CCNO, CCNP, CCSER1, CD180, CD19, CD1A, CD207, CD24, CD300LD, CD300LG, CD79A, CD93, CDC20, CDC25A, CDC25C, CDC45, CDC6, CDCA2, CDCA3, CDCA5, CDCA7, CDCA8, CDH1, CDH15, CDH19, CDH20, CDH3, CDH4, CDH5, CDK1, CDK5R2, CDKN2A, CDKN3, CDO1, CDSN, CDT1, CEACAM1, CEACAM5, CEACAM6, CEACAM7, CEACAM8, CEL, CELF3, CELF5, CELSR3, CEMIP, CENPA, CENPE, CENPF, CENPK, CENPL, CENPM, CENPU, CENPW, CEP55, CERCAM, CERS3, CES3, CFAP20DC, CFB, CGB5, CGREF1, CHAC2, CHAD, CHAF1B, CHAT, CHI3L1, CHODL, CHRM1, CHRM2, CHRNA4, CHRNA6, CHRNB3, CHST6, CIART, CIDEA, CIDEC, CILP, CILP2, CIT, CKAP2L, CKM, CKMT1A, CKMT1B, CKS1B, CLCA2, CLCA4, CLCF1, CLCNKB, CLDN1, CLDN10, CLDN18, CLDN2, CLDN3, CLDN4, CLDN5, CLDN6, CLDN9, CLDND2, CLEC14A, CLEC1A, CLEC3A, CLEC3B, CLEC5A, CLIC5, CLIC6, CLSPN, CLTRN, CLVS1, CNFN, CNGA1, CNMD, CNNM1, CNR2, CNTFR, CNTNAP2, CNTNAP3, CNTNAP4, COL10A1, COL11A1, COL17A1, COL1A1, COL1A2, COL22A1, COL25A1, COL28A1, COL2A1, COL3A1, COL5A1, COL5A2, COL6A6, COL7A1, COL9A2, COLEC10, COLGALT2, COMP, COX4I2, COX6B2, COXFA4L3, CP, CPA6, CPNE4, CPNE7, CRABP2, CRB2, CRISPLD1, CRLF1, CRYGN, CRYM, CSMD1, CSMD2, CSPG5, CST1, CST2, CST4, CT45A10, CT45A3, CT45A7, CT83, CTAGE9, CTHRC1, CTNNAL1, CTRB2, CTSE, CTSV, CTXND1, CXCL14, CXCL17, CXCL2, CXCL3, CXCR2, CYP1A2, CYP24A1, CYP26A1, CYP26B1, CYP27B1, CYP27C1, CYP2D6, CYP2J2, CYP2S1, CYP3A7, CYP4F11, CYYR1, DACH1, DAPL1, DAZL, DBNDD1, DCAF12L2, DCC, DCDC2, DCST1, DCST2, DDR1, DDX4, DENND2A, DEPDC1, DEPDC1B, DEPTOR, DHH, DIO2, DIPK2B, DIRAS1, DKK2, DLGAP5, DLK2, DLL3, DLL4, DLX3, DLX4, DLX5, DLX6, DMBX1, DMRTA2, DMRTC1, DNAH11, DNAH14, DNAJC12, DNAJC22, DNAJC25-GNG10, DNAJC5G, DNASE1, DNASE1L3, DOC2A, DOK5, DOK6, DPEP1, DPP10, DPP4, DPP6, DPYSL4, DQX1, DRGX, DRP2, DSC3, DSG2, DSG3, DSP, DUSP9, DUXA, E2F2, E2F7, E2F8, ECM1, ECT2, EDN2, EDNRB, EEF1A2, EEF1AKMT4, EFCC1, EFNA2, EFNA3, EFNA4, EGF, EGLN3, EHF, ELAPOR1, ELF3, ELFN2, ELMO3, ELMOD1, EMCN, EME1, EMP2, EMX1, EN2, ENHO, ENO1, ENPP2, ENPP3, ENTPD3, ENTPD8, ENTREP2, EPAS1, EPCAM, EPCIP, EPHA1, EPHA10, EPHA5, EPHA8, EPHB1, EPHB2, EPHX3, EPN3, EPPK1, EPS8L1, EPYC, ERBB3, ERCC6L, ERFL, ERN2, ERO1A, ERV3-1-ZNF117, ESCO2, ESPL1, ESPN, ESRP1, ETNK2, ETV4, EXO1, EYA2, EYA4, EZH2, F12, F2RL1, FA2H, FABP4, FADS6, FAM107A, FAM111B, FAM124A, FAM124B, FAM131C, FAM162B, FAM170B, FAM178B, FAM217A, FAM221B, FAM3B, FAM43A, FAP, FAT2, FAT3, FAXC, FBP2, FBXL16, FBXO16, FCGBP, FCRL2, FCRLA, FER1L5, FERMT1, FETUB, FEZF1, FFAR3, FFAR4, FGD5, FGF10, FGF11, FGF2, FGF5, FGF9, FGFBP1, FGFR3, FGFR4, FGL1, FHL1, FHL2, FHL5, FIBIN, FIGLA, FLRT1, FMO2, FNDC10, FOLR3, FOXA1, FOXA3, FOXB1, FOXE1, FOXF1, FOXF2, FOXI3, FOXL2, FOXM1, FOXO6, FOXP3, FRAS1, FREM3, FRMD3, FRMD5, FRMPD1, FRMPD4, FSIP1, FUT2, FUT3, FUT5, FUT6, FZD10, FZD4, FZD9, G6PD, GABBR2, GABRA3, GABRE, GABRG1, GABRG2, GABRP, GABRQ, GABRR1, GAD1, GAL, GALNT14, GALNT9, GAP43, GAPDH, GATA2, GBP4, GBP6, GBP7, GCKR, GCNT3, GCOM1, GDA, GDF10, GDF15, GDNF, GDPD2, GFOD1, GFRA2, GFRA3, GGCT, GGT6, GGTLC3, GHR, GIMAP8, GINS1, GINS2, GINS4, GIPC2, GJA3, GJA4, GJB1, GJB2, GJB3, GJB5, GJB6, GJC2, GKN2, GLB1L2, GLB1L3, GLDN, GLP2R, GLRA3, GLS2, GNG11, GNG13, GNG4, GOLGA6L22, GOLGA6L9, GOLGA7B, GOLGA8M, GOLM1, GOLT1A, GPA33, GPC1, GPC3, GPD1, GPM6A, GPR15LG, GPR160, GPR17, GPR37, GPR39, GPR82, GPR84, GPR87, GPRIN1, GPT2, GPX2, GPX3, GRB14, GREB1, GREM1, GREP1, GRHL1, GRHL2, GRHL3, GRIA1, GRIK2, GRIK4, GRIN1, GRIN2D, GRIP1, GRK1, GRK5, GSDMB, GSDMC, GSG1L, GSTA1, GTSE1, GUCA1A, GUCY1A2, GYG2, GYPE, H1-2, H1-4, H1-6, H2AC17, H2AC18, H2AC19, H2AC8, H2BC18, H2BC4, H2BC5, H2BC7, H2BC8, H2BC9, H4C15, H4C8, HABP2, HAMP, HAS3, HBA1, HBA2, HBB, HBD, HBEGF, HBG2, HCAR2, HECW1, HEG1, HEPHL1, HGD, HHIP, HHIPL2, HHLA2, HIF3A, HIGD1B, HILPDA, HJURP, HKDC1, HLA-DOB, HLA-DQB2, HLA-G, HMGA1, HMGA2, HMGB3, HMMR, HNF1B, HNF4G, HOMER2, HOOK1, HORMAD1, HOXA10, HOXA13, HOXA5, HOXC10, HOXC11, HOXC13, HOXC9, HOXD1, HOXD9, HP, HPN, HPS3, HROB, HS6ST2, HSF2BP, HSPA12B, HSPB1, HTR3A, HYAL1, IBSP, ID3, ID4, IFNE, IGF2BP3, IGFBP2, IGFBP3, IGFBPL1, IGFL1, IGFL4, IGLL5, IGLON5, IGSF10, IGSF11, IGSF9, IGSF9B, IHH, IL11, IL13RA2, IL17REL, IL1A, IL1RAPL1, IL22RA2, IL31RA, IL33, IL33R, IL36G, IL36R, IL36RN, IL37, IL4I1, ILDR1, INA, INAVA, INMT, INSC, IQANK1, IQGAP3, IQSEC3, IRF6, ISG15, ISL1, ITGA11, ITGB8, ITIH6, ITLN2, ITPKA, ITPRID1, IVL, IYD, IZUMO1, JAM2, JPH4, JPT2, KANK3, KANK4, KBTBD12, KCNA10, KCNB1, KCNC2, KCNG1, KCNG2, KCNH5, KCNH8, KCNJ10, KCNK1, KCNK12, KCNK17, KCNK2, KCNK3, KCNK5, KCNMB4, KCNN4, KCNQ2, KCNQ3, KCNQ5, KCNT1, KCNT2, KCTD16, KDELR3, KDF1, KEL, KIAA1549L, KIF11, KIF12, KIF14, KIF15, KIF18A, KIF18B, KIF1A, KIF20A, KIF23, KIF26A, KIF26B, KIF2C, KIF4A, KIFC1, KIR2DL1, KIR2DL3, KISS1, KISS1R, KL, KLC3, KLF14, KLF4, KLHDC7A, KLHDC7B, KLHDC8A, KLHL33, KLK6, KLK7, KLRF1, KNL1, KPNA2, KPNA7, KREMEN2, KRT1, KRT10, KRT13, KRT14, KRT15, KRT16, KRT17, KRT18, KRT19, KRT3, KRT31, KRT32, KRT33B, KRT34, KRT5, KRT6A, KRT6B, KRT6C, KRT77, KRT78, KRT8, KRT80, KRT81, KRT83, KRT86, KRTAP2-3, KRTAP4-1, KRTAP5-1, KRTAP5-10, KRTAP5-2, KRTCAP3, LAD1, LAMA3, LAMC3, LAMP5, LANCL3, LAPTM4B, LARGE2, LCN10, LCN2, LCN6, LCT, LDB2, LEMD1, LEPR, LGALS7, LGALS7B, LGI2, LGI3, LGR4, LGSN, LHCGR, LHFPL4, LHFPL6, LHX2, LHX5, LHX6, LIFR, LILRB4, LIMS2, LIN7A, LINGO1, LMNB1, LMO1, LOC102724197, LOC112268354, LOC112694756, LOXHD1, LOXL4, LPL, LPO, LRAT, LRCOL1, LRIG3, LRP8, LRRC15, LRRC18, LRRC2, LRRC26, LRRC31, LRRC4B, LRRC52, LRRC69, LRRC8E, LRRN3, LRRTM1, LRRTM2, LRRTM4, LSR, LTBP4, LTF, LY6D, LY6K, LYPD1, LYPD3, LYPD6B, LYVE1, MACC1, MAD2L1, MAGED4, MAL2, MALL, MAMDC2, MANEAL, MANSC4, MAP7D2, MAPK13, MAPK4, MARVELD3, MASP1, MAST1, MB, MC4R, MC5R, MCEMP1, MCHR1, MCIDAS, MCM10, MCM2, MCM4, MCMDC2, MDK, MEFV, MEGF11, MEIKIN, MELK, MELTF, MESP1, MESP2, METTL21C, MEX3A, MFAP2, MFSD6L, MGAT3, MGAT4C, MIF, MINAR1, MIOX, MKI67, MKRN2OS, MME, MMP1, MMP10, MMP11, MMP12, MMP13, MMP17, MMP3, MMP7, MMP8, MMP9, MMRN1, MMRN2, MND1, MNX1, MOGAT2, MPZL2, MROH6, MS4A1, MSL3B, MSLN, MTFP1, MTUS2, MUC1, MUC16, MUC20, MUC21, MUC3A, MUC4, MUC5B, MUCL1, MUSK, MX2, MXRA5, MYBL2, MYBPC2, MYBPH, MYBPHL, MYCT1, MYEOV, MYH1, MYH13, MYH2, MYO3B, MYO7B, MYOC, MYRF, MYRIP, MYZAP, NCAPG, NCAPH, NCCRP1, NCKAP5, NCR1, NDC80, NDRG4, NECTIN1, NECTIN4, NEFL, NEFM, NEIL3, NEK2, NELL1, NES, NETO1, NEXMIF, NGB, NGEF, NHLRC1, NHS, NHSL3, NICOL1, NIPAL1, NKAIN1, NKAIN2, NKD1, NKPD1, NKX1-2, NKX2-2, NKX3-2, NME1, NMNAT2, NMU, NMUR1, NODAL, NOS1, NOS2, NOSTRIN, NOTCH4, NOVA2, NOXO1, NPBWR1, NPIPB12, NPIPB3, NPR1, NPR3, NPTX1, NPY1R, NPY5R, NQO1, NR0B1, NR2E1, NR4A2, NR5A2, NRAP, NRG3, NRIP3, NRK, NT5E, NTMT2, NTNG1, NUF2, NUP210L, NUSAP1, NXF3, NXPH3, NXPH4, NYAP1, OCIAD2, ODAM, OGDHL, OIP5, ONECUT1, ONECUT2, OPCML, OPRD1, OPRK1, OR4N2, OR7A5, OR8G5, ORC1, ORC6, OTC, OTOP2, OTX1, OVCH2, OVOL1, OXGR1, OXT, P2RX5, P2RY14, P2RY6, P4HA3, PABPC1L, PABPC1L2B, PACSIN1, PADI1, PAFAH1B3, PALM2AKAP2, PALM3, PALMD, PANX2, PAPPA2, PAX3, PAX7, PAX9, PBK, PC, PCARE, PCDH15, PCDH17, PCDHA1, PCDHA3, PCDHGA8, PCK1, PCLAF, PCP4, PCP4L1, PCSK1N, PCSK4, PDE1C, PDE2A, PDE5A, PDE6A, PDE7B, PDGFB, PDIA2, PDK1, PDK4, PDLIM4, PDZD2, PDZRN4, PEAR1, PECAM1, PERM1, PERP, PGAP4, PGCKA1, PGLYRP3, PGLYRP4, PHLDA2, PHOSPHO1, PHYHIP, PHYHIPL, PIGR, PIMREG, PIP, PIP5KL1, PITX1, PITX2, PKHD1, PKHD1L1, PKIB, PKLR, PKMYT1, PKNOX2, PKP1, PKP3, PLA2G10, PLA2G2C, PLA2G2F, PLA2G4D, PLAAT1, PLAC1, PLAC9, PLAU, PLCB4, PLCH2, PLCXD3, PLD5, PLEK2, PLEKHG4B, PLEKHG6, PLEKHN1, PLK1, PLOD2, PLPP2, PLPP4, PLXNB3, PMAIP1, PMCH, PNCK, PNMA3, PNMA6A, PNMT, PNOC, PODNL1, PODXL2, POF1B, POLQ, PON1, PON3, POU2AF3, POU2F3, POU3F2, POU3F3, POU5F1, POU6F2, PPARGC1A, PPFIA4, PPM1J, PPP1R14B, PPP1R14D, PPP1R17, PPP1R1B, PPP1R1C, PPP2R2C, PRAME, PRB1, PRB3, PRB4, PRC1, PRDM13, PREX2, PRG2, PRG4, PRH2, PRKG2, PROC, PROM2, PRPH, PRR15L, PRR19, PRR32, PRR36, PRR4, PRR7, PRSS1, PRSS16, PRSS22, PRSS3, PRSS50, PRSS8, PRX, PSAPL1, PSAT1, PSMG3, PTCHD1, PTGES, PTGR1, PTHLH, PTK6, PTK7, PTPN21, PTPN5, PTPRB, PTPRH, PTPRN, PTPRQ, PTPRZ1, PTTG1, PTX4, PXT1, PYCR1, QRFPR, RAB19, RAB25, RAB26, RAB3B, RAC3, RAD51, RAD51AP1, RAD54L, RADIL, RAET1L, RAMP1, RAMP2, RAMP3, RAP1GAP, RAPGEF4, RASAL1, RASGEF1A, RASIP1, RBBP8NL, RBP2, RCC1, RCN3, RDH10, RDH16, RECQL4, REEP6, RFLNA, RGCC, RGS17, RGS20, RGS7, RGS9, RHBDL1, RHBDL2, RHBG, RHCE, RHCG, RHOD, RHOJ, RHOV, RHPN1, RIMS2, RLN3, RMI2, RNASE2, RNF182, RNF183, RNF186, RNF212, RNF225, RNF39, RNF43, ROBO4, RRM2, RS1, RSPO1, RSPO3, RSPO4, RTKN2, RTL3, RTN4RL2, RUFY4, RUNDC3B, RXFP1, RYR3, S100A1, S100A11, S100A14, S100A2, S100A7, S100A9, S100B, S100P, S1PR1, SACK1A, SACK1B, SACK1C, SACK1F, SACK1H, SALL1, SALL4, SAMD10, SAMD5, SAPCD2, SASH1, SBK1, SBSN, SBSPON, SCG2, SCGB3A1, SCGB3A2, SCHIP1, SCN2B, SCN3A, SCN4B, SCN7A, SCT, SCTR, SCUBE1, SCUBE2, SCUBE3, SDC1, SELE, SELP, SEMA3G, SEMA4B, SEMA5A, SEMA6A, SEMA6D, SEPTIN3, SERINC2, SERPINB11, SERPINB13, SERPINB2, SERPINB3, SERPINB4, SERPINB5, SERPINC1, SERPIND1, SERPINE1, SERPINE2, SERTM1, SEZ6, SEZ6L2, SFN, SFRP1, SFRP4, SFRP5, SGCG, SGK2, SGO1, SGPP2, SH2D3C, SH2D7, SH3TC2, SHANK3, SHISA8, SHOC1, SHOX2, SIX1, SIX2, SIX4, SKA1, SKA3, SKOR2, SLAMF9, SLC12A5, SLC12A8, SLC14A1, SLC15A1, SLC16A8, SLC17A8, SLC18A3, SLC19A3, SLC1A7, SLC24A2, SLC25A10, SLC25A21, SLC25A48, SLC26A5, SLC27A6, SLC28A1, SLC29A2, SLC29A4, SLC2A1, SLC2A14, SLC2A5, SLC30A3, SLC35F3, SLC39A4, SLC44A4, SLC44A5, SLC47A2, SLC4A1, SLC4A11, SLC50A1, SLC52A1, SLC5A4, SLC5A5, SLC5A9, SLC60A1, SLC67A1, SLC6A13, SLC6A15, SLC6A17, SLC6A18, SLC6A19, SLC6A3, SLC6A8, SLC7A10, SLC7A11, SLC7A14, SLCO1B3, SLCO1B3-SLCO1B7, SLCO1C1, SLCO2A1, SLCO5A1, SLFN13, SLIT2, SLIT3, SLITRK2, SMAD6, SMC1B, SMIM1, SMIM22, SMIM31, SMOC1, SMPDL3B, SMPX, SMTNL2, SORD, SOST, SOSTDC1, SOWAHB, SOX1, SOX11, SOX14, SOX15, SOX2, SOX21, SOX4, SOX5, SOX7, SP8, SPAAR, SPAG4, SPAG5, SPARCL1, SPC24, SPC25, SPDEF, SPINK1, SPINK13, SPINK5, SPOCK1, SPOCK2, SPP1, SPP2, SPRED3, SPRR1A, SPRR1B, SPRR2A, SPRR2D, SPRR2E, SPRR3, SPSB1, SPTB, SPTBN1, SPTBN2, SPTSSB, SPX, SRCIN1, SRD5A3, SRMS, SRPK3, SRRM3, SRSF12, SRXN1, SSTR1, ST14, ST6GALNAC1, ST8SIA2, ST8SIA6, STAP2, STARD8, STARD9, STEAP1, STEAP3, STIL, STK31, STK32A, STK39, STMN2, STRA6, STRC, STX11, STX1A, STXBP5L, STXBP6, STYK1, SUGCT, SULF1, SULT4A1, SUSD4, SVEP1, SYCE1L, SYN2, SYNM, SYNPO2L, SYNPR, SYT12, SYT14, SYT15, SYT16, SYT2, SYT3, SYT4, SYT7, SYT8, TAC4, TAL1, TAS2R1, TBC1D3H, TBX15, TBX2, TBX3, TBX4, TBXT, TCF21, TCL1A, TCN1, TDRD5, TDRKH, TEDC2, TEK, TEKT5, TENM4, TENT5B, TERT, TEX19, TEX55, TF, TFAP2A, TFAP2B, TFAP2C, TFAP2D, TFF3, TFR2, TGFA, TGFBR3, TGFBR3L, THBS2, THBS4, THRSP, THSD1, TICRR, TIMP1, TK1, TKTL1, TLCD1, TLL1, TLR10, TLX2, TM4SF18, TM4SF4, TMC2, TMC5, TMEM100, TMEM132A, TMEM132E, TMEM178A, TMEM179, TMEM184A, TMEM252, TMEM278, TMEM40, TMEM45B, TMEM52, TMEM59L, TMEM61, TMEM63C, TMEM74B, TMEM92, TMIE, TMIGD3, TMPRSS11A, TMPRSS11D, TMPRSS11E, TMPRSS13, TMPRSS4, TMPRSS6, TMSB15A, TMT1B, TNC, TNFRSF12A, TNFRSF13C, TNFRSF18, TNFRSF21, TNFRSF6B, TNFSF15, TNNC1, TNNC2, TNNT1, TNR, TNS4, TNXB, TONSL, TOP2A, TOP6BL, TOX3, TP63, TPX2, TRAF4, TRAPPC3L, TRARG1, TRHDE, TRIM2, TRIM29, TRIM31, TRIM46, TRIM49C, TRIM54, TRIM58, TRIM9, TRIP13, TROAP, TRPC3, TRPC6, TRPM5, TRPM8, TRPV4, TRPV6, TSACC, TSPAN18, TTC22, TTK, TTN, TTR, TTYH1, TUBA1C, TUBB2B, TUBB3, TUBB8, TXN, TXNDC17, TYMS, UBE2C, UBE2T, UBE2U, UCN2, UCN3, UGDH, UGT1A6, UGT1A7, UGT2A1, UGT2A2, UGT2B15, UGT8, UHRF1, UMODL1, UNC5CL, UNC80, UPK1B, UPK3A, UPK3B, USH1C, USH1G, USHBP1, VCAN, VEGFD, VIP, VIPR1, VIPR2, VMP1, VSIG1, VSTM2L, VSX1, VTCN1, VWA5B1, VWC2, VWF, WDR62, WDR72, WDR86, WFDC1, WFDC10B, WFDC2, WFDC3, WFIKKN2, WNK2, WNT3, WNT4, WNT5A, WNT7B, WNT9B, XAGE1A, XAGE1B, XDH, XIRP2, XKR9, XKRX, XPR1, XRCC2, YBX2, ZBED2, ZBTB16, ZDHHC9, ZFR2, ZG16B, ZIC2, ZIC5, ZNF117, ZNF165, ZNF280B, ZNF322, ZNF331, ZNF366, ZNF486, ZNF492, ZNF536, ZNF695, ZNF750, ZNF90, ZP3, ZPLD1, ZSCAN4, ZWINT, ZYG11A

Column: Supplementary_Data4.xlsx-Table_S3-Table_SIII_Genes_associated_with_tumor_tissue_stemness_identified_by_weighted_gene_co-expression_analysis
Genes (15): ACAP1, CARD11, CD3D, CD7, CYBC1, DEF6, FCHO1, IGFLR1, LAG3, LIME1, PTPN7, PTPRCAP, RGS14, SEPTIN1, SIT1

Column: Supplementary_Data5.xlsx-Table_S4-Table_SIV_Differentially_expressed_genes_associated_with_tumor_tissue_stemness
Genes (613): ABCA10, ABCA8, ABCA9, ABCC9, ABCG2, ABI3BP, ABLIM3, ACACB, ACKR1, ACKR2, ACSS3, ACVRL1, ACY3, ADAM15, ADAM33, ADAMTS1, ADAMTS15, ADAMTSL1, ADAMTSL3, ADARB2, ADGRA2, ADGRF4, ADGRL2, ADGRL4, ADH7, ADRA1A, AFAP1L1, AGTR1, AHNAK, AKR1B10, AKR1C1, AKR1C2, AKR1C3, AKR7A3, AKT3, ALB, ALDH3A1, AMOTL1, ANGPTL1, AOC3, APOLD1, ARC, ARG1, ARHGAP6, ARHGEF10, ARTN, ASCL2, ASF1B, ASS1, ATAT1, ATF3, ATG9B, ATP1B2, ATP4A, AURKA, AURKB, BAAT, BARX1, BCHE, BCL6B, BDH1, BMP2, BMPER, BMX, BNIP5, BPHL, BTG2, BYSL, BZW2, C10orf90, C14orf132, C1QTNF12, C20orf202, C6orf132, C7, CABYR, CALB1, CALCRL, CALML3, CAPN13, CAPN14, CASKIN2, CASS4, CAV1, CAVIN1, CAVIN2, CCBE1, CCDC167, CCDC85A, CCL14, CCN2, CCNB1, CCNB2, CCNE1, CCNE2, CD36, CD93, CDC20, CDC25C, CDC45, CDCA8, CDH5, CEACAM7, CELF5, CENPM, CENPU, CERS3, CGB7, CHAF1B, CHODL, CKMT1B, CKS1B, CLDN11, CLDN6, CLDN9, CLEC14A, CLTRN, CMTM2, CNMD, CNRIP1, CNTFR, COL17A1, COL5A3, COL6A6, COL9A2, CP, CRISPLD2, CSF3, CSGALNACT1, CSPG4, CSRNP1, CST1, CSTA, CTCFL, CTRB2, CTSV, CTXND1, CXCL12, CXCL14, CXCL2, CXCL3, CXCR1, CXCR2, CYC1, CYP2D6, CYP3A7, CYP4F11, CYYR1, DAAM2, DACH1, DBNDD1, DCHS1, DCN, DCST2, DENND2A, DIPK2B, DKK2, DLC1, DLL3, DLX5, DMBX1, DNAH11, DNAH14, DOC2A, DOCK4, DOK6, DPT, DPYSL2, DSG3, DSP, DUSP1, DUSP9, E2F1, EBF1, EBF2, ECM2, EDN2, EDNRA, EDNRB, EEF1A2, EEF1AKMT4, EFNA2, EFNA3, EFNA4, EFNB2, EGR1, EGR3, ELAPOR2, EMCN, EML1, EMP1, ENO1, ENPEP, ENPP3, EPAS1, EPB41L2, EREG, ERG, ESPN, EXOSC5, EYA2, EYA4, EZH2, FAM107A, FAM110D, FAM124B, FAM13C, FAM162B, FAT2, FBLN1, FCGR3B, FEZ1, FGD5, FGF2, FGFBP1, FHL1, FHL5, FIBIN, FLI1, FLNC, FLT4, FOLR3, FOS, FOSB, FOXF1, FRMD3, FUT9, FZD4, GAB2, GABRB2, GABRE, GAS1, GATA6, GBP6, GCLC, GCOM1, GDF10, GFOD1, GGCT, GHR, GIMAP8, GINS1, GIPC2, GJA9, GJB3, GLYATL2, GNG11, GNG4, GPM6A, GPR15LG, GPX2, GRB14, GREP1, GRIP1, GRK5, GSTA1, GSTM5, GUCY1A2, H2BC12, HAS1, HAVCR1, HEG1, HGH1, HHIPL2, HHLA2, HJURP, HLA-DQA1, HLA-DQB1, HLA-DRB1, HLA-DRB5, HLA-G, HMGA1, HMGCS2, HOXB13, HOXC10, HOXC13, HPS3, HPSE2, HSPB1, HSPB8, ID4, IGF2BP3, IGFBP3, IGFL1, IGSF10, IGSF11, IGSF9, IL17D, IL31RA, IL33, IL33R, IL6, INA, INKA2, IQGAP3, ITLN1, ITM2A, ITPKA, ITPRIP, JAM2, JAM3, JCAD, JUN, JUNB, KANK2, KANK4, KCNH5, KCNJ12, KCNJ8, KCNMB4, KCNT2, KCTD16, KIF26A, KIF2C, KIFC1, KISS1R, KL, KLC3, KLF2, KLF4, KLF6, KLF9, KLHL35, KLK6, KRT1, KRT13, KRT14, KRT16, KRT17, KRT19, KRT5, KRT6A, KRT6B, KRT6C, KRTAP4-1, LAMA4, LAMB4, LDB2, LEPR, LHFPL6, LOXHD1, LPL, LRRC70, LRRTM2, LYVE1, MAJIN, MAP7D2, MCAM, MCM4, MCRIP2, MDK, MEIS2, MFAP4, MGAM, MGAT3, MGAT4C, MIF, MME, MMP11, MMRN2, MRPL2, MRPL47, MSL3B, MSRB3, MTCL3, MTFP1, MUC12, MUC20, MYADM, MYBL2, MYCT1, MYOC, NCCRP1, NCKAP5, NEFL, NEK2, NELL1, NFASC, NID1, NLRP3, NME1, NMU, NPIPB12, NQO1, NR0B1, NR2F1, NR4A1, NR5A2, NTMT2, NTRK3, NUAK1, NUF2, NXPH4, OIP5, OLFML1, OLFML2A, ORC6, PADI3, PADI4, PAFAH1B3, PALD1, PALM2AKAP2, PAX9, PCDH17, PCDHGA11, PCDHGB7, PCOLCE2, PCSK1N, PDE1C, PDE2A, PDGFB, PDGFRB, PDIA2, PDK4, PDZRN3, PEAR1, PER1, PERP, PGR, PHYHIPL, PI16, PITX1, PKHD1L1, PKMYT1, PKNOX2, PKP1, PKP3, PLA2G2F, PLAAT1, PLAC1, PLAT, PLEKHG4B, PLEKHH2, PLEKHN1, PLK1, PLPP3, PLSCR4, PNMA3, POF1B, POLR1C, POLR3K, POU3F2, POU6F2, PPM1F, PPP1R14D, PPP1R15A, PPP2R2C, PRICKLE1, PRKG1, PROC, PRR19, PRR4, PRSS1, PRSS35, PSMG3, PTGR1, PTHLH, PTPN21, PTPRB, PTPRG, PTPRM, PTPRZ1, PTTG1, PTX3, PYCR1, RAB40C, RAET1L, RAPGEF4, RCC1, RECK, RECQL4, REEP6, RFLNB, RHCG, RHOB, RHOJ, RMI2, RNF122, RNF182, RNF183, ROBO4, RP1L1, RPP21, RUNX1T1, RXFP1, S1PR1, SACK1B, SACK1C, SACK1F, SAMD10, SAPCD2, SASH1, SCN4B, SELE, SEMA5A, SEMA6A, SERPINB5, SFN, SGCG, SHANK3, SHISA3, SIRAL2, SLC18A3, SLC25A10, SLC25A25, SLC29A4, SLC2A1, SLC39A4, SLC44A5, SLC46A2, SLC47A2, SLC5A4, SLC5A5, SLC6A11, SLC6A18, SLC6A19, SLC7A11, SLIT2, SLIT3, SLITRK3, SLURP2, SMC1B, SMIM38, SOCS2, SOCS3, SORD, SOST, SOX17, SOX2, SOX7, SPARCL1, SPP2, SPRR1B, SPRR2A, SPRR3, SPTBN1, SRL, SRPX, SRXN1, ST8SIA6, STAP2, STARD13, STARD8, STARD9, STX11, STXBP5L, STXBP6, SVEP1, SYDE1, SYNPO2L, SYPL2, SYT4, TACC1, TAL1, TAMALIN, TAS2R1, TBX3, TCF21, TEDC2, TEK, TEKT5, TF, TGFBR2, TGFBR3, THSD1, TIE1, TIMP3, TK1, TMEM145, TMEM204, TMEM40, TMEM47, TMPRSS11D, TMPRSS11E, TMPRSS6, TNFAIP3, TNFRSF10D, TNFRSF18, TNNC2, TNNT1, TONSL, TPX2, TRPC6, TRPM8, TSPAN18, TUBB2B, TXN, TXNDC17, UBE2C, UBE2T, UGT1A6, UGT1A7, UGT2B17, UNC5CL, UPK1B, USH1G, VTCN1, VWF, WDR62, WFDC10B, WNK2, YBX2, ZEB2, ZFP36, ZFPM2, ZFR2, ZIC2, ZIC5, ZNF331, ZNF423, ZNF695, ZSWIM1, ZWINT

Column: Supplementary_Data6.xlsx-Table_S5-Table_SV_Genes_associated_with_peripheral_blood_stemness_identified_by_weighted_gene_co-expression_network_analysis
Genes (26): AEN, BCL7A, BLNK, CCT3, CD22, CD37, CD52, CYB561A3, DDX50, EIF2B1, EIF3K, FCER2, FCMR, GALNT18, HVCN1, LIMD2, LTB, MMUT, PAX5, PTPRCAP, RPS4X, SELENOH, SMAD3, SPIB, TCL1A, TINF2

Column: Supplementary_Data7.xlsx-Table_S6-Table_SVI_Differentially_expressed_genes_associated_with_the_stemness_index_in_peripheral_blood
Genes (15): ALB, APOA1, APOA2, APOC3, APOH, CFHR1, COL1A1, COL1A2, FGL1, HJV, HP, MAP2, RFLNA, SPINK1, TCL1A
